Gene lists read by software from the paper's tables and supplementary files (Rummagene). Names were converted to human gene symbols, whatever the organism studied; row order is not kept.

Genes (469): ABL1, ABRAXAS1, ACVR1, AGO2, AKT1, AKT2, AKT3, ALK, ALOX12B, AMER1, ANKRD11, APC, AR, ARAF, ARID1A, ARID1B, ARID2, ARID5B, ASXL1, ASXL2, ATM, ATR, ATRX, AURKA, AURKB, AXIN1, AXIN2, AXL, B2M, BABAM1, BAP1, BARD1, BBC3, BCL10, BCL2, BCL2L1, BCL2L11, BCL6, BCOR, BIRC3, BLM, BMPR1A, BRAF, BRCA1, BRCA2, BRD4, BRIP1, BTK, CALR, CARD11, CARM1, CASP8, CBFB, CBL, CCND1, CCND2, CCND3, CCNE1, CCNQ, CD274, CD276, CD79A, CD79B, CDC42, CDC73, CDH1, CDK12, CDK4, CDK6, CDK8, CDKN1A, CDKN1B, CDKN2A, CDKN2B, CDKN2C, CEBPA, CENPA, CHEK1, CHEK2, CIC, COP1, CREBBP, CRKL, CRLF2, CSDE1, CSF1R, CSF3R, CTCF, CTLA4, CTNNB1, CUL3, CXCR4, CYLD, CYSLTR2, DAXX, DCUN1D1, DDR2, DICER1, DIS3, DNAJB1, DNMT1, DNMT3A, DNMT3B, DOT1L, DROSHA, DUSP4, E2F3, EED, EGFL7, EGFR, EIF1AX, EIF4A2, EIF4E, ELF3, ELOC, EP300, EPAS1, EPCAM, EPHA3, EPHA5, EPHA7, EPHB1, ERBB2, ERBB3, ERBB4, ERCC2, ERCC3, ERCC4, ERCC5, ERF, ERG, ERRFI1, ESR1, ETV1, ETV6, EZH1, EZH2, FANCA, FANCC, FAT1, FBXW7, FGF19, FGF3, FGF4, FGFR1, FGFR2, FGFR3, FGFR4, FH, FIP1L1, FLCN, FLT1, FLT3, FLT4, FOXA1, FOXL2, FOXO1, FOXP1, FUBP1, FYN, GATA1, GATA2, GATA3, GLI1, GNA11, GNAQ, GNAS, GPS2, GREM1, GRIN2A, GSK3B, GTF2I, H1-2, H2BC5, H3-3A, H3-3B, H3-4, H3-5, H3C1, H3C10, H3C11, H3C12, H3C2, H3C3, H3C4, H3C6, H3C7, H3C8, HGF, HLA-A, HLA-B, HNF1A, HOXB13, HRAS, ICOSLG, ID3, IDH1, IDH2, IFNGR1, IGF1, IGF1R, IGF2, IKBKE, IKZF1, IL10, IL7R, INHA, INHBA, INPP4A, INPP4B, INPPL1, INSR, INSRR, IRF4, IRS1, IRS2, JAK1, JAK2, JAK3, JUN, KDM5A, KDM5C, KDM6A, KDR, KEAP1, KIT, KLF4, KMT2A, KMT2B, KMT2C, KMT2D, KMT5A, KNSTRN, KRAS, LATS1, LATS2, LMO1, LYN, MALT1, MAP2K1, MAP2K2, MAP2K4, MAP3K1, MAP3K13, MAPK1, MAPK3, MAPKAP1, MAX, MCL1, MDC1, MDM2, MDM4, MED12, MEF2B, MEN1, MET, MGA, MITF, MLH1, MPL, MRE11, MSH2, MSH3, MSH6, MSI1, MSI2, MST1, MST1R, MTOR, MUTYH, MYC, MYCL, MYCN, MYD88, MYOD1, NBN, NCOA3, NCOR1, NEGR1, NF1, NF2, NFE2L2, NFKBIA, NKX2-1, NKX3-1, NOTCH1, NOTCH2, NOTCH3, NOTCH4, NPM1, NRAS, NSD1, NSD2, NSD3, NTHL1, NTRK1, NTRK2, NTRK3, NUF2, NUP93, PAK1, PAK5, PALB2, PARP1, PAX5, PBRM1, PDCD1, PDCD1LG2, PDGFRA, PDGFRB, PDPK1, PGR, PHOX2B, PIK3C2G, PIK3C3, PIK3CA, PIK3CB, PIK3CD, PIK3CG, PIK3R1, PIK3R2, PIK3R3, PIM1, PLCG2, PLK2, PMAIP1, PMS1, PMS2, PNRC1, POLD1, POLE, PPARG, PPM1D, PPP2R1A, PPP4R2, PPP6C, PRDM1, PRDM14, PREX2, PRKAR1A, PRKCI, PRKD1, PRKN, PTCH1, PTEN, PTP4A1, PTPN11, PTPRD, PTPRS, PTPRT, RAB35, RAC1, RAC2, RAD21, RAD50, RAD51, RAD51B, RAD51C, RAD51D, RAD52, RAD54L, RAF1, RARA, RASA1, RB1, RBM10, RECQL, RECQL4, REL, RET, RHEB, RHOA, RICTOR, RIT1, RNF43, ROS1, RPS6KA4, RPS6KB2, RPTOR, RRAGC, RRAS, RRAS2, RTEL1, RUNX1, RXRA, RYBP, SDHA, SDHAF2, SDHB, SDHC, SDHD, SESN1, SESN2, SESN3, SETD2, SF3B1, SH2B3, SH2D1A, SHOC2, SHQ1, SLX4, SMAD2, SMAD3, SMAD4, SMARCA4, SMARCB1, SMARCD1, SMO, SMYD3, SOCS1, SOS1, SOX17, SOX2, SOX9, SPEN, SPOP, SPRED1, SRC, SRSF2, STAG2, STAT3, STAT5A, STAT5B, STK11, STK40, SUFU, SUZ12, SYK, TAP1, TAP2, TBX3, TCF3, TCF7L2, TEK, TENT5C, TERT, TET1, TET2, TGFBR1, TGFBR2, TIMM8B, TMEM127, TMPRSS2, TNFAIP3, TNFRSF14, TOP1, TP53, TP53BP1, TP63, TRAF2, TRAF7, TSC1, TSC2, TSHR, U2AF1, UPF1, VEGFA, VHL, VTCN1, WHR1, WT1, WWTR1, XIAP, XPO1, XRCC2, YAP1, YES1, ZFHX3, ZRSR2
Column: DataSheet1.xlsx-Table_S3-Table_S3_Overall_survival_prognostic_analysis_results_of_all_gene_mutations_and_their_P_values_in_male_and_female_patients

Genes (68): ALK, ANKRD11, APC, ARID1A, ARID1B, ARID2, ATM, ATR, ATRX, BRAF, BRCA2, CARD11, CDKN2A, CREBBP, DOT1L, EP300, EPHA3, EPHA7, EPHB1, ERBB4, FAT1, FLT1, FLT3, FLT4, GRIN2A, HGF, IKZF1, IL7R, KDR, KEAP1, KMT2A, KMT2B, KMT2C, KMT2D, KRAS, MDC1, MET, MGA, MTOR, NF1, NOTCH1, NOTCH2, NOTCH3, NOTCH4, NRAS, NSD1, NTRK3, PAK5, PBRM1, PDGFRA, PGR, PIK3C2G, PIK3CG, POLE, PREX2, PTPRD, PTPRS, PTPRT, RBM10, ROS1, SETD2, SPEN, STK11, TERT, TET2, TP53, TP63, ZFHX3
Column: DataSheet1.xlsx-Table_S4-Table_S4_Genes_pairs_of_co-occurrence_or_mutual_exclusion_based_on_determined_68_prognostic_genes_across_all_cancer_patients; DataSheet1.xlsx-Table_S4-Unnamed_1

Genes (8): ATM, ATRX, DOT1L, EP300, EPHB1, NOTCH1, PBRM1, RBM10
Column: DataSheet1.xlsx-Table_S5-Table_S5_Genes_pairs_of_co-occurrence_or_mutual_exclusion_based_on_nine_sex-related_prognostic_genes_across_all_cancer_patients

Genes (9): ATM, ATRX, DOT1L, EP300, EPHB1, NOTCH1, PBRM1, RBM10, SETD2
Column: DataSheet1.xlsx-Table_S5-Unnamed_1; DataSheet1.xlsx-Table_S6-Table_S6_Genes_pairs_of_co-occurrence_or_mutual_exclusion_based_on_nine_sex-related_prognostic_genes_in_male_patients; DataSheet1.xlsx-Table_S6-Unnamed_1; DataSheet1.xlsx-Table_S7-Table_S7_Genes_pairs_of_co-occurrence_or_mutual_exclusion_based_on_nine_sex-related_prognostic_genes_in_female_patients; DataSheet1.xlsx-Table_S7-Unnamed_1

Paper: PMC11563811
